Paper: PMC7484178 (part 2 of 3)
Source: Rummagene, which extracts columns of genes from supplementary tables. Genes are given as human symbols even where the study used another organism, and not in the table's order.

Column: mmc4.xlsx-3_Cancer_RD_vs_PD-gene
Genes (2124): STMP1, ACTN1, TFAP2C, CITED2, DAPP1, F3, ZFAND6, SHANK2, LPGAT1, HMCES, CLINT1, GCC2, PABPC4, MDM4, PYGL, PDGFA, PPT1, TCP1, SLC40A1, NUMA1, TENT4B, PSMC4, LMO3, COPA, STEAP1, ZNF362, NBDY, RUNX1, SPINK1, BRWD1, FOXJ3, MID1, HSPA9, ARHGDIB, GEMIN4, RAB18, JUP, CFL1, SLC16A3, ZMYND8, TMEM33, CTSH, GYG1, FAR2, UGP2, CTF1, RIPK1, USE1, IL32, IFRD2, PIR, MZT2B, RNF141, SNAI1, CNOT7, FAAH2, LDHA, RGS10, PURA, GOLGB1, NUDT16L1, CFB, CXCL16, CDCP1, PBDC1, RNPEP, LRP10, SMAP1, COQ8A, STT3A, MGRN1, MBNL1, UBB, TNRC6B, PDE4C, HLA-DOA, SLC25A3, RSBN1, DYNLL1, GPAA1, ABHD11, ITGB4, SDHD, PRR13, FAM20A, CDC42SE2, CCT7, METTL9, SYTL2, NASP, RPS12, TOR1A, TMT1A, WWC1, GPX2, GNL1, ARLN, ZC3H4, FAM120B, REEP5, IDH3B, RPRD2, FNBP1L, CFAP251, RPAIN, RARRES2, ECM1, DHRS3, CCNL2, COX7C, DCAF11, ATF3, ATP6V1B1, NEDD4L, TMEM9, NXF1, PRR3, C9orf152, RNF7, DDX3X, LYN, RPS14, NOP53, RERE, LAPTM4A, ZNF692, INPP1, EMB, DGKA, BCL6, SLC34A2, B2M, TRADD, AKR7A2, IRF9, PPP1R13B, RANBP2, TSPAN4, STRAP, CTNNA1, AAMP, CFH, LDLR, TPPP3, RELB, FHOD1, ANKRD11, ACOT9, POU3F1, KRT17, LRRN4, OSTF1, APP, BIRC3, NEDD9, MIDN, EMP1, SCTR, ANKRD12, C16orf89, S100A16, CAMK2N1, POLR2A, HPRT1, CERS4, SLC25A5, CASP1, ADGRG1, MRPS12, TKT, ATF7, H1-2, ZNF644, IER3, ATP1B3, BIK, SCUBE3, MSRB1, OVOL1, COPG1, UTRN, FADS1, TPR, CTSS, AKR1B10, PEBP1, KCMF1, SUMO2, THUMPD1, NEU1, MAP1B, SH3BGRL3, CDC123, TIPARP, RARS1, MATR3, MDH2, FTL, HIBADH, UNC13B, EEF1D, SESN2, PSMA6, PTPN12, ECI2, HLA-DQA2, ADM, SLC6A14, VMP1, HIP1, GGCX, TENT5C, PSMB7, EIF3G, ABCC6, ABRACL, SPG21, FAM177A1, NUPR1, ARHGAP26, PLS3, ZC3HAV1, PPIC, ALKBH4, PPIG, MDN1, ASPH, AGAP3, OSTC, KRT8, ROS1, SLC19A2, MPPE1, PRPF38B, MRPL14, CYP2B6, ZFP36L2, SOD1, MARCKS, SYPL1, RPL37A, PKM, HERC1, ZNF24, CYP27A1, POLR2C, MIA3, PRMT1, VASN, AKAP9, CRABP2, CLU, TNFSF10, JADE1, SNRPA1, ORMDL2, CEBPB, AP2S1, PLIN2, SCARB2, MGP, CYP4B1, IL6R, FHL2, UPP1, NPIPB15, ACOT7, SFTPC, GPATCH8, MBIP, TMPRSS2, SDC1, IRX3, HLA-DPB1, PAIP1, DHRS7, TFPI2, AQP5, CLNS1A, CYP51A1, PRKCZ, CD9, RPL26, GPRC5A, RRBP1, RBM25, RELL1, LIME1, PTPN14, SLC22A3, GLB1, CACNA2D2, TIMM17A, ARFGAP1, NIPBL, SPSB3, HPGD, CRIP2, TM2D2, TUBA4A, ETHE1, HSPD1, PGM2, COXFA4, PAK1, CHMP1B, KMT2A, SURF4, H1-0, C6orf89, RASL11A, ESRP2, DDAH1, LPCAT1, ETFB, DICER1, TNS4, MYCBP2, MYSM1, DUSP1, CYBA, TMPRSS4, PSMB8, ADNP, NANS, RBBP7, TULP2, STK24, SRD5A3, GSTK1, PPP4R3A, FAM3B, RHBDL2, NKTR, NAGA, TPT1, BTG1, ZMIZ2, SULT1A1, NDUFS1, ATP11A, MYH10, OGT, APOL1, DSTN, ITGB2, ANXA9, MBOAT2, RPS6KA1, RUFY3, RCN3, CCL20, ATP5F1A, SSR3, C1orf116, HECTD4, TSPYL2, ADAM28, RAB5IF, COX7B, PKP3, THRAP3, WFDC2, SCNN1A, HEXB, SFTPD, DEGS2, BLCAP, MCUB, SRRM2, PSME3, LAP3, SERPINB1, ATF7IP, MTCH1, ADAMTS1, CA9, TM4SF1, SAT2, LAMB2, SLC2A1, UBE2A, DEDD2, CGNL1, HOMER3, PDCD2, MAZ, MPZL2, CYP1B1, EIF5, UBE2D1, SLC22A23, IDO1, UBD, PXDC1, FOXN3, GADD45A, NUAK2, RAB7A, SORBS2, RND3, BACE2, RNF149, ACOT4, C5orf15, LRRFIP1, HOOK1, TIMP1, GOLGA3, RNASE4, IGFLR1, CSNK2B, RALB, STON2, WDR6, XBP1, OCLN, RPN2, SLC66A3, PSENEN, SARAF, GIT2, VDAC1, URGCP, DSG2, SH2D4A, GCAT, VSIG10, MRPS6, MARCKSL1, ZCCHC14, PNISR, VOPP1, PMPCB, ADGRF1, SLC25A39, DUOX1, LYPLA1, SIAH2, SYT8, MCTS1, ISG15, SERPINE1, MTF2, COX8A, TMEM254, VGLL1, TAOK2, CORO1B, EPS8L1, FAM220A, HNRNPC, CASZ1, KRT16, FXYD3, H6PD, ALDH3A2, TENT5A, IGFBP3, PLAU, ST14, ANXA6, TRIM31, CAST, USP22, PPP1R10, RNF130, RPL11, H4C3, TMSB10, ADAM8, GPX8, NHSL1, CARD19, PTGS2, PHPT1, PPP1R9A, KHNYN, SSR2, HEBP2, MGST1, PHLDA1, SLC39A8, RPS8, ANKRD65, RPS11, MAGEH1, SDC4, CD83, SNRPG, PIK3C2A, JUND, TMEM167A, CPLANE1, CHD9, TNS3, CADM1, GPBP1, CEBPD, YWHAZ, SAA1, P4HA1, HSD17B6, ZBTB20, GLUD1, TTC19, ADGRD1, PDHA1, NTMT1, PRSS23, MPV17L2, GPI, CD44, TMEM54, CHD4, HYAL2, MLPH, BCLAF1, IL20RB, PFKP, PHF3, AHCYL2, CALD1, PPM1H, DEGS1, STING1, SEC63, NDUFB4, RHEB, SCNN1B, HSD3B7, TMED10, SUMO1, EPB41L3, EHF, TLR2, BFAR, HOOK2, PSMD12, CBFA2T2, CFAP410, TMEM165, NADSYN1, TGFBI, PIK3R3, PITHD1, LGMN, LRRC47, CYFIP2, ZNF814, LY6E, RPS28, SAMD8, MAL2, ARC, PLP2, LITAF, EIF3D, IVD, TPPP, CES1, DUSP10, VEPH1, NACA, PHKG2, TPI1, TMEM139, HOXD1, GLUL, ZFP36L1, PSAP, LGALS8, CFAP221, PAFAH1B3, PRICKLE1, HOPX, AKR1C2, DLC1, GLS, GPAT2, CRLS1, TMEM230, APOBEC3C, CXCL1, LRP11, MRPL15, UBA52, CLDN18, N4BP1, ST3GAL1, ATP5F1D, MAN2A1, ANKS1A, ANXA11, ELOVL1, DYNC1LI2, CLIC2, SZT2, FAM114A1, RPL18A, SRCAP, CA12, YBX1, CD81, GADD45GIP1, COMMD3, MPRIP, WFS1, ARRDC1, SACK1A, IL1RN, GABARAPL1, BECN1, GGT1, PWWP2A, PTGES, IFI27, GBP2, CMPK1, NOL9, MRPL24, SCGB3A2, FXR2, PCDH7, KPNA2, CTSL, TUBA1B, DDX27, MUC5B, CCT5, TMEM41A, DYNLT1, GPS2, CD99, CDK7, SLC35E1, LIMCH1, GSKIP, ANXA1, TSPAN8, NDUFB7, PALM3, WDR1, PLAC8, SLC39A7, AMD1, SMAD1, HSPA5, GAS6, PEF1, TPP1, NNMT, TLE3, XIAP, SLC22A31, SFT2D1, TNFRSF12A, GSTM3, CORO2A, ATP6V0D1, CDH3, RASL11B, CYP3A5, ITM2B, NOP10, FOXA2, CD24, GSR, DUSP6, ACSS1, BARD1, PDZD11, GPR87, ARL6IP5, TAF9, KMT2C, H2AZ1, TM9SF2, DAND5, GSTM1, PNKD, EPAS1, NBEAL1, SELENOP, SLC37A1, TOB1, HERPUD1, SLC47A1, MUC16, GBP5, MPZL3, PDIA3, SAT1, CDC50A, RPL27A, TNNC1, ALG8, FGFBP1, RPL5, JOSD2, SHMT1, HSPB1, AKR1A1, ATIC, HIGD1A, PDXDC1, HSPE1, SAMD9L, IFI6, SRI, GCNT2, KRT80, GSTA4, GLCCI1, TSPAN3, APOBEC3B, TTC3, PHIP, GJB3, ALOX15B, MAP2K2, SCCPDH, LTAP1, TMEM62, HSP90AB1, SNX5, OPTN, PLXNA2, CLDND1, CMAS, SLC41A2, BTG3, TNFSF15, HEXA, CHMP2A, ZSCAN31, NR4A2, CCDC88C, DDRGK1, HSH2D, HSPA8, SPR, CTSE, PSMG3, ZNF331, DIPK2A, RNF5, IGF2BP3, MUC4, LRIG1, RGS2, RBM39, GCNT3, CCDC90B, BZW1, MECOM, PRDX1, KLF13, CBLC, IFITM2, PERP, RSF1, SH3RF1, ACO2, SYAP1, LRIG2, LRIG3, UACA, LRRC25, CYB561D2, RPL13, COPS6, KDM2A, MTRFR, TCOF1, HLA-DMA, BAG1, SNX9, HADHA, BEX2, SAMD9, ARIH1, POGZ, SHISA2, ERRFI1, PMM1, ATP1B1, TP53BP2, DPP3, NFKBIE, TPM4, PNPLA2, CDC20, NPC2, RHOA, RAC1, SOD3, NCSTN, TMBIM4, PDIA4, DRAM1, RIMKLA, NCK1, CHD2, CDC34, ARHGAP45, TMEM208, IGFBP2, TSPAN6, EIF4EBP1, PLBD1, ZDHHC12, ERBB3, SGK1, CDK16, ATP5F1C, GSN, SKP1, SLC39A1, SNRPD2, XAF1, MMP15, SMPDL3B, ABCA7, NIBAN1, CLDN1, MRPS26, MYL12B, SHFL, RIPOR3, SYNE1, DDX6, FZD2, TNS1, HSPA4, HILPDA, ADAM15, CLDN4, YWHAQ, LY6D, RAB34, ANKRD13A, RHOV, BAG6, JUNB, CHD6, TP53I3, ADIPOR1, IL6, JKAMP, UCK2, MXD4, TRAPPC4, NTN4, CDKN2B, VAMP7, CIRBP, TSPO, SERPING1, ALPL, TPBG, SUSD2, ISG20, LUC7L3, FNIP2, KCNK6, GCLC, QKI, HINT1, SLC43A3, ITPKC, TMEM98, AKR1C1, TSPYL4, GOLGA4, TUBB, CTSB, EXT1, TSG101, SFTPA1, GPN1, PARD6B, IRX5, PSMD11, MXRA8, GNG5, CLN3, AUTS2, CISD2, PPP1CA, ZC3H6, ACP1, TRIM16, SAA2, CNKSR1, CLEC2B, S100A9, GRB7, JPT1, AGFG1, STS, ITPR3, ARL13B, PER1, TXN, HLA-DRB1, DDX47, GALNT12, ARHGEF17, COX5A, CACHD1, OGA, SMG1, CBR3, UBE2L6, KARS1, AQP1, TIMP3, PRELID1, SELENOH, ALCAM, SRPX2, MYD88, ELAPOR1, SDCBP, SLC7A6, SRSF3, HEXIM1, NOP56, MARCHF5, APEX2, PSMA2, ITGB6, PTTG1IP, STEAP3, PGC, LGALS7, VIM, LZTS3, SLC49A4, C1orf198, DTX2, ALG3, MMP28, CD59, HSD17B4, HGD, COQ2, RPL23A, TMEM265, COMTD1, SETD2, ENO1, CAMK2G, PARP1, MYL12A, IFRD1, CSRNP1, RHBDF2, COX19, CLIC3, AKAP8L, ALDH1A1, PER3, CAPN5, VDAC2, CST3, IL18, STEAP2, COP1, AKAP8, AHI1, ADAM9, PSMA7, EP300, MYLIP, NIPA2, PIM3, HTR3A, ARID5B, DERA, ELL2, USP7, YWHAH, ANXA8, PLEKHG2, BRD2, HLA-DMB, RHOBTB2, CSDE1, BAZ2B, RNASE1, MRPL34, FMO2, UBE2G2, BRD1, TGM2, CNOT8, AHR, TMEM176B, PCLO, COL6A1, GSE1, LGALS1, TMX2, CFTR, CCT8, GCHFR, NAPSA, RUVBL2, HSPA1A, APOBEC3A, ANKRD29, EPB41L5, TFPI, TMEM176A, THBD, ALDH2, C11orf71, CHMP5, ICMT, COL4A3, FN1, PMEPA1, FXYD5, SRP9, RARRES1, SMIM15, C3orf52, SPPL2A, CXADR, AQP3, H2AC17, B3GNT7, TAPBPL, UBE2D3, ORMDL3, DNAJB1, EPHA2, ERBB2, NHS, SCPEP1, UBL5, SPINT1, LYPD3, NFIC, CYREN, PNP, ARL4C, TMEM259, ID4, SSH3, RBBP6, ATP6V1E1, DNAJC3, CLMN, UBE2S, PRCP, ZNF165, PPIA, NECTIN2, ARFGAP3, SGSM3, MTARC1, NINJ2, PRR15L, RRAD, LAMB3, PLEKHB1, COPE, GSTP1, TNFRSF21, RPS16, SQOR, RAD21, RPL36, SRSF7, NDUFA1, ZNF652, GLRX, LMAN2, RAB10, NFATC3, HLA-F, FAM162A, HLA-DRA, SLC39A11, BPGM, SFPQ, EMC4, DNAJB11, ZFP36, USP40, PTPRF, WDR83OS, GGTLC1, RGL1, MANF, GOLIM4, NKX2-1, ARAP1, LONP2, HSP90B1, EMC1, RAD23A, HAUS4, TWF1, RHOD, PLSCR1, PMAIP1, EEF2K, ARMC10, FOSB, SAFB2, FAM3C, TXNRD1, PSMB4, AK4, MED29, GRSF1, ITGB8, LTF, LBH, RASSF5, WWC3, BICDL2, ASAH1, POP5, IQCN, MYH9, KTN1, GBP3, PEG10, TUT4, ECHS1, CPM, TCIM, SULT1A2, S100A11, SFTPB, NSUN4, PTPRE, DDIT4, LSP1, PCNT, FAAP20, CD63, GTF2F1, LAD1, CRACR2B, TMED2, RBL2, ZDHHC13, POLR2L, CIB1, SEMA4A, YBX3, NTHL1, CES3, RER1, PLK3, BPNT1, KCNJ15, ZFAND2A, ATP5IF1, SLC15A2, PIP4K2A, KDM6B, FSTL1, EIF3M, XRCC6, GALNT11, UBA1, COTL1, TIMM8B, GGA2, SUCLG2, ARGLU1, MIEN1, AHCYL1, CSAD, FBXO42, RAB4A, EPPK1, NEK6, FYB1, CPD, ATF7IP2, ZNF608, RALY, VTCN1, ADH5, IL13RA1, HNRNPF, ELK4, ODC1, MSLN, PTBP3, ALDH7A1, PRPF8, ENAH, CD68, PAFAH1B2, PSMD14, TEAD3, PARP14, EFNB2, RDH10, GPR108, LPIN3, WNK1, EGR1, PSMD2, DPP4, GBP1, PRXL2A, PDIA6, RHPN2, ADIRF, VAMP2, CLDN7, DAPK1, EPM2AIP1, PTAFR, CANX, ERP44, NCOR1, PPP1CB, ECH1, ZNF503, SHISA5, DNAJC7, ENOPH1, PDLIM5, ITPA, MYO9B, MET, VILL, ADRB2, BOD1L1, GPC1, EFEMP1, CRTAP, ALOX5, PSMF1, ASS1, GCDH, SF3B1, LRRC36, PMP22, UBE2F, KIAA0319L, SLC25A37, DAGLB, MACC1, EIF4A3, RAB11A, CCT4, BTN3A2, RAB9A, CXCL2, MICOS13, TMEM37, TMC6, CCNDBP1, CXCL11, NIT2, SBNO1, TAPBP, HTRA1, RPL15, SAMM50, WDR74, ATP6V0E2, TLK1, POMP, PTPN1, RPS7, PON2, MMADHC, CD47, BPTF, MRPL3, CAPS, CBR1, RPN1, CHAC1, S100A2, LTBP3, GNA15, ACIN1, GEM, VEGFA, RPS6KA3, CXCL17, NRBP1, CD82, ACOT13, CHP1, DGLUCY, SMC4, PIM1, MYADM, SLC60A1, IFNGR1, ALKBH7, SLC9A5, GDF15, TMEM123, BHLHE40, SF3B2, ZNF335, DMTF1, ZSWIM4, MKNK2, TMC5, PTGFRN, CLIC1, UBC, KRT6A, ARHGEF19, AKAP13, VPS37A, LUZP1, SAR1B, PDHB, SFTPA2, ILRUN, TERF2IP, FCGRT, TENT5B, MAVS, BAZ1B, TUBB6, ANXA2, PTMA, NPTX1, BTF3, NFKBIZ, ANK3, ACBD3, FBLN1, ALDH9A1, HECTD1, FDFT1, BCL2A1, GORASP2, NFIA, P4HB, FABP5, SIGMAR1, IFNGR2, LDAF1, PSMD8, NR4A1, S100P, LPIN2, LRRC75B, ATP13A4, FAM107B, TRA2A, ADGRE5, TCF25, PGAM1, SLPI, FTH1, DDX18, PSCA, TIPRL, FOXQ1, ARPC1B, PSMB10, KANK2, KRI1, CALM1, MBTPS1, KLHL5, BLNK, ERAP2, SOCS3, HFE, MAP1LC3A, NDUFB8, PAM, PCF11, BID, SLC35E2B, FKBP4, MYO10, NFATC2IP, PDXK, HLA-C, SLC44A1, N4BP2L2, TCTN3, TCIRG1, DCXR, ID1, VCP, ETFA, REV3L, UQCRFS1, C4BPA, CNPPD1, LGALS3, ATRAID, FUCA2, NAAA, TFF3, BIRC5, TRAF2, ZHX3, PLLP, FABP3, CDKN2A, GJB5, ATP5MC3, NFAT5, PALLD, ALDH3A1, F2RL1, NRIP3, SPCS1, STEAP4, SCGB3A1, PBXIP1, ARFGEF3, BLVRA, BCL2L15, SLC41A1, CCND3, NUDT19, MAGI1, GRN, RCN1, ANXA4, TOB2, ADGRF5, WWP2, ERICH2, NRDC, DHCR24, PPP1R14B, TXNDC17, STOML2, MPST, FLRT3, PGD, C1GALT1, HLA-A, SRP68, ENOSF1, RGS16, ASXL1, NECAB3, CISH, RC3H1, GAA, ASH1L, CEACAM5, RAMP1, CXXC5, AP3S1, TSC22D1, PHLDA2, RIPK2, HIRIP3, IRAG2, CTSF, MACROH2A1, GADD45B, SEMA4B, CIMAP3, KRT15, SNRNP200, TMEM150A, CKS1B, AARD, JUN, TPD52L2, APMAP, COXFA4L3, CHD8, ZDHHC16, BZW2, WSB1, ABCF1, CXCL5, INPP4B, PLEKHG4B, INPP5B, SLC44A4, DSTYK, ABCA1, STIP1, TSPAN1, ZFHX3, TBC1D24, ZC3H13, CKB, MACF1, CCDC124, CAPZA2, ARPC2, ZNF83, POLH, PSMB9, TOMM20, JDP2, TANGO6, ATP6AP2, HMGCS1, C1GALT1C1, RAP2B, TMEM243, ABCA3, TSPAN12, GSPT1, TK1, TBL1X, HBEGF, CSF2RA, CAPG, MEAF6, ERGIC3, GSTO1, SERINC2, LMO7, B3GNT3, NAPRT, ACTG1, PPA2, CAV1, NFE2L3, CAVIN2, PARP9, BMP4, IDH1, GPC4, MYO1B, TRIM33, NHERF1, EFNA1, ST3GAL4, MUC21, CCT3, PPIB, GNAI1, PAGR1, LAMP2, ATXN10, TALDO1, TNRC18, DCAF12, CAPN2, CAMK1D, GATAD1, GNAS, PPARGC1A, NDUFS2, PPP1R14C, VDAC3, NQO1, TSPAN14, EGFR, TOX4, TMEM40, PLD3, PGCKA1, FBLN5, CPE, TMEM183A, CBX4, KPNA6, ESAM, GATA6, DDX23, HOOK3, FBXW5, ELOA, PPP2CA, RPL35, DNAJB6, CIT, DDX17, PIGR, TMEM205, ERV3-1, DUSP2, CLIC5, DAP, PGM1, FUS, G6PD, ARRB1, HK2, PELI1, CEBPA, PARL, CA2, ITGA2, TNFAIP2, SDHA, BCOR, CASP7, ARID4B, ANKH, CCNL1, EXPH5, GATM, CXCL14, CEACAM6, P3H2, RANBP10, WARS1, TMED5, FRMD3, SPG7, RBBP5, ILF3, CSNK1A1, RPLP2, KLHL24, PAF1, PRP4K, RAB1A, AK1, SPINT2, PLEKHA1, MRPS21, RSRP1, TGIF1, CSGALNACT1, PYGB, ROGDI, LIMS1, CYBRD1, CAPN1, LIFR, CD74, FBXO7, DTYMK, ACTB, C19orf53, FARP1, RUSF1, PDZK1IP1, PURB, DMKN, CREB3, ATP1A1, IFT57, ZNF106, ARPC3, ZC3H11A, SLC38A2, SMUG1, UAP1, HSPA6, SLC12A8, RABAC1, NOD1, NENF, PFKFB2, BMAL2, AIM2, AVPI1, BATF, ADA, DCTN6, TRIM29, HNRNPU, SH3KBP1, TYMP, ACTR3, TOMM5, FAM184A, PPP1R15B, CH25H, DST, FOS, PDZD2, KYNU, MYH14, SMG5, CNDP2, NME1, COL4A4, PTK7, MESD, AGER, PHLDA3, GABARAP, RASSF7, HTATIP2, TMBIM1, KRTCAP3, CELSR1, SELENBP1, CFI, SERHL2, OPN3, HLA-DRB5, NUBP2, DHRS7B, SFN, MRNIP, MVP, VSIG2, HLA-DPA1, PRDM2, SMARCA4, RHOC, SLC25A29, USP34, GPX1, FOLR1, MAT2B, HADHB, METRN, SOCS7, LIMA1, ITPR2, KLHL35, PRDM16, MIA2, TMEM120A, THOC2, CCDC92, TMED3, PSME2, MRPL55, CHLSN, PSMD10, SGF29, ICAM4, RPS27, CUX1, KCTD3, NDFIP2, ACSL1, HCAR2, GDE1, CLIC6, SPATS2L, DDX24, NME2, EVA1C, MLXIP, EGLN3, ARHGEF2, GJB2, TMEM248, LUC7L, NUCB2, TMEM130, ANXA3, NABP1, VKORC1L1, SRSF5, KANSL1, ARPC5, KMT2E, ARID1A, PNRC1, SIX1, IRX2, AFDN, VWA5A, WDR45B, MAFB, ZNF593, UNC93B1, SERINC5, RTP4, SYF2, NECTIN4, PEBP4, ACAT1, CYP20A1, RPL23, PHACTR4, RNF168, AKR1B1, PARK7, LAMC2, BAK1, CCN1, PTGR1, TNRC6A, GADD45G, OCIAD2, CCNB1, PITX1, ANXA7, ATP6V1D, ACKR2, ANXA5, PDCD6, RBMX, TAP2, AP2M1, PRRG4, SLC35C1, GPBP1L1, DSP, HMGA1, HSPA1B, BCAT1, NDNF, FH, KDM5B, S100A8, SENP6, FILIP1, SYVN1, RNF40, EFNA5, PLAAT3, TRIP11, ALDOA, SQSTM1, CAVIN3, EHD1, BAMBI, G0S2, SFTA2, NEDD8, RCC2, TNFAIP8, LY6K, ERO1A, SLC25A45, NAPA, SLC25A36, IRF1, ZKSCAN1, UBTD1, RAP1B, PGGHG, VSIR, KCNK1, ZNF44, IKBKB, GTF2E2, IFI16, CHMP2B, LCN2, LRP6, DDIT3, TMPRSS3, ICAM1, NINJ1, DNAJC9, NFIX, SAFB, PSMA4, LCAT, RGL2, IRF2BP2, DYNC1H1, SORD, BCAP31, GLRX3, NMI, MOB1A, PLAT, AASS, ZYX, NUCKS1, CHST4, LAMA5, ID2, EFHD2, MTCH2, PDLIM1, CPAMD8, UBR4, FNIP1, OSMR, BTG2, SMARCC2, TSPAN15, AKR1C3, ABHD17C, GALNT2, FGFR1, RYBP, MRPS18B, CDKN3, CREB3L1, XPNPEP1, C1orf35, PTTG1, SIGIRR, ADRB1, ZSCAN18, OASL, OXR1, PPIF, ITGB1, CLOCK, RAD23B, TUSC3, HNRNPH1, ARHGAP24, EXT2, CD320, LRRC8A, HNRNPK, DMBT1, MGST2, PUDP, F11R, SCEL, SMAGP, TACSTD2, RPS3, SYK, ERGIC1, ZNF292, ESRP1, LAMA3, P2RY6, CSTB, IRF7, KRT13, SRSF11, ODF2L, CCN2, PARM1, GHITM, DARS1, SMIM14, EEF2, SRPRA, PLTP, SET, ZDHHC11, RRAGD, COX6A1, MTHFR, RAN, ITFG1, PABPC1, SNAI2, AQP4, GNL3, NCOR2, GLG1, CYB5A, NDUFA9, HP1BP3, SF3B6, TRA2B, LDHB, SLC25A1, FLYWCH2, IFIT1, SON, SERPINH1, FADS3, EVA1A, TMEM147, TMEM50A, B4GALT4, ADPRS, ANKRD22, DARS2, VPS53, PSMB3, MAGI3, MUCL3, PCLAF, TIMM50, GTF3A, TPM2, BCAS1, RNASEL, GALNT7, GALNT5, CD55, C1orf210, PID1, MRPL4, SPAG9, DSG3, IKBKE, TFG, ATF4, KRT19, TMEM125, MDK, MASTL, ANP32E, HMGB2, RTCB, QSOX1, PMVK, COG2, TSKU, PTP4A2, HMGN3, VPS13D, LDHD, CREBBP, COX6B1, YOD1, BLVRB, LRRK2, TINAGL1, NR6A1, OAZ2, VMO1, IER2, CRTAC1, SRRM1, ERAP1, NAMPT, NMU, BAG3, OAS1, TSFM, PLOD3, CDK10, NBPF1, DLD, SEC62, SLC5A3, COPS9, H2BC12, EMP2, NUDT9, ALDH6A1, KCNK5, RPS18, APOD, NIT1, TRNAU1AP, PCK2, CACUL1, DAPK2, EI24, UBE2L3, UQCRQ, CAVIN1, CCNB2, RNF24, BORCS7, ARHGAP35, SPRING1, MS4A15, MKRN1, RPL21, BRD4, PDK2, HCLS1, CASP4, CCT2, MUC20, PPA1, NFIB, PRDX4, NDUFV2, RGL3, UNC50, ARPC1A, GBP4, NAV2, USP54, CTTN, SLC38A10, TSPAN13, DNASE2, PYCARD, SPEN, TMBIM6, ELF3, TJP3, CPQ, H2BC15, YPEL3, FTO, UBE2C, SDR16C5, FOSL1, GOLM1, ATP6V1G1, UQCRC1, ZWINT, TMEM45B, RIN2, SYDE2, BCAT2, CHI3L1, ZNF75A, ZBTB4, CXCL8, SLCO4A1, ATP5F1B, LYPD5, GAPDH, PLAUR, MPHOSPH8, TCEA3, PATJ, C4BPB, PLOD2, SOX4, TAP1, EVI5, SMS, EDN2, GIGYF1, ZBTB16, NUP210L, RNF212, NUP50, EIF5A, KRT7, GNG4, PLEK2, DGKD, LARGE2

Column: mmc4.xlsx-4_Cancer_TH226-gene
Genes (271): DNAJB1, ACTN1, MUC1, TPD52L1, LGALS7B, SLC16A3, TMEM70, S100A6, MT1E, PMEPA1, AKR1C2, PLEKHF1, NAPSA, KRT5, ADGRD1, TFPT, TNS1, SERINC2, MMP2, CCT5, EDARADD, HIF1A, SYPL1, CA12, SFTPB, TM9SF2, GJB2, CACNA2D2, IFNGR1, SCPEP1, FOXA2, TMC5, RPS16, KRT16, FKBP1A, C16orf89, PRSS23, EFNA5, TM4SF18, CLDN1, TNFAIP8, DGKH, IL20RB, GJA1, CAPZA1, CEACAM6, SMPDL3B, GGTLC1, ADM, SFN, C4BPA, PKP3, STON2, PLA2G10, PNKD, COL17A1, AQP4, DSG3, LTB4R2, HOXD11, CDH3, PARD6B, GM2A, G3BP1, TRIM29, CPM, HDGFL3, RPL23, CYRIB, GRN, ITGB4, MS4A15, S100A9, ANXA8, FBXO32, LAPTM5, MARCKS, GPRC5A, DSE, FLRT2, TRPS1, GATA6, ITGA6, CLIC5, KRT6A, PFN2, AKR1C1, ANO1, PERP, LYPD3, YWHAE, CLIC2, PDE4C, SLC7A11, PYCARD, SERPINE2, CLEC2B, TMEM40, UGT1A6, CASP14, SKP2, EIF3M, NDNF, SFRP1, HOPX, S100A8, SLC25A4, SSPN, LMO7, S100A7, CD44, MMP13, TAP1, RPL8, PODNL1, MT2A, ELF3, AK4, CYP4B1, C1orf116, EGLN3, SLC38A5, ATP6AP2, TPBG, COL6A2, P3H2, CDK6, CCNC, JAG2, TP63, TRIM47, CD109, AQP1, AK1, AGER, CD74, GJB7, FABP5, CLDN3, ANKRD29, PLEKHG3, CYP2B6, C1S, KRT14, MFAP2, CLCA2, TNFSF10, NNMT, VSIG2, EFNA1, MT1X, PKP1, PLEC, RGS16, IER2, RNASE1, YBX3, EIF3E, ABCA1, TMEM125, MME, SFTPD, SLC1A3, PRNP, MARK1, KRT17, PRMT1, NDFIP2, PLAU, CDH11, IFITM1, SCGB3A1, RPL7, TSPAN5, NKX2-1, SUSD2, AMIGO2, VAMP8, NDRG1, CA9, FBLN1, SLC22A31, GALNT14, MFAP5, C1R, SLCO1B3, CADM1, TMTC3, TNFAIP2, TYMP, GDF15, IQCN, AIM2, DEGS2, ATP13A4, AHNAK2, GPR87, ADGRF5, TNFRSF6B, DST, TNFRSF1A, B3GNT7, MSLN, GLCCI1, LY6D, YWHAZ, CTSE, SLC60A1, TGFBI, FST, FOS, PHLDA1, MDFI, LAMB3, SFTA2, SELENBP1, UCHL3, SLC34A2, ICAM1, CALD1, AHNAK, PEG10, FYB1, CTSB, ANXA8L1, VEPH1, BPNT2, JUN, LDHA, LRRN1, SCNN1A, PORCN, STEAP1B, TMED2, ADH7, DSP, CLDN4, PITX1, ABRACL, BLCAP, DPP4, PKM, AQP5, BCL11B, KRT18, PAFAH1B2, GJB5, LIMCH1, CLDN18, IGFBP6, LAPTM4B, SNAI2, ANKH, SAA1, IGFL1, PPP1CB, SLC2A1, S100A2, IFI16, FOLR1, CX3CL1, TP53BP2, HTRA3, SAA2, GJB3, JAG1, GJB6, ATF3, SERPINB5, CD55, CLIC6
